Source: Rummagene, which extracts columns of genes from supplementary tables. Genes are given as human symbols even where the study used another organism, and not in the table's order.

Genes (22): ARHGDIB, HLA-B, PAFAH1B2, RPL28, PPP1R18, TST, C16orf54, ISYNA1, FIS1, GUCY1A1, S100A4, GMFG, SGPL1, DNAJB11, RALY, HLA-E, PSMB9, TMA7, TPM1, PRDX2, GMFB, NPM1
Column: 41598_2023_Article_49402.nxml--Differentially_regulated_proteins_in_ME_CFS_and_long_COVID_patients
Caption: When the differentially regulated proteins from the LC dataset were searched against the Human MitoCarta**3**  Differentially regulated mitochondrial proteins in the LC dataGLSLDHBSFXN1PDPRDLATPRDX2ABHD10TSTPTGES2HSD17B8NUDT5PTCD3SARS2IARS2GFM1BCL2FIS1NDUFAF4NDUFC2PTRH2CRYZ

Genes (21): ABHD10, NUDT5, GFM1, GLS, FIS1, TST, PRDX2, PTRH2, SFXN1, BCL2, PTGES2, DLAT, NDUFAF4, NDUFC2, CRYZ, HSD17B8, PDPR, IARS2, PTCD3, LDHB, SARS2
Column: 41598_2023_Article_49402.nxml--Symbol

Genes (161): RBBP7, CD4, CMTM5, CHMP2A, SEMA4D, ATP6V1G1, TSLIG3A, ARHGDIB, HNRNPM, PDLIM5, TPM1, SNRPD1, CHURC1-FNTB, C16orf54, UBA3, TXNL1, SFXN1, BMS1, NRF1, ASAP2, TOR1AIP1, TAF15, IRF5, PRPF31, CD300LF, ATF7IP, PTCD3, CHD2, EDF1, UBQLN2, GUCY1A1, NSL1, HLA-DRB1, NPM1, WASHC2C, PELP1, PLXNB2, AAK1, APPL2, IARS2, SYK, RALY, RPRD1B, TRIM22, RGS10, RPL10, SERPINB10, WDR36, HLA-E, A2M, DSTN, AP2S1, RAB3GAP2, FYTTD1, LCK, B2M, VPS53, YIF1B, PPP1R18, TIMP1, MAPRE2, CD5, ERCC5, RIPK1, PTGES2, GMFG, CSTF1, RASSF5, ISYNA1, RNASEH2C, MAPK9, NUP93, H2AZ1, FGR, METAP2, PSMF1, DNAJB11, PRKCA, BCL2, NUDT5, BAG5, CEBPA, KPNA3, MECP2, XAB2, RAB6A, GFM1, NDUFC2, PTGES3, HSD17B8, FAM107B, MAN2A1, SERPINC1, ARF3, INTS1, TPP1, STAM2, TOR4A, RPS6KA4, GTF2I, CD84, SAMD9, LDHB, SGPL1, TST, RAF1, ABHD10, PTRH2, NCBP3, GMFB, ARL6IP6, DLAT, DNPH1, NRAS, TMA7, DYNC1I2, SEPHS1, HRG, HLA-B, FIS1, PRDX2, SARS2, PPP6R1, CSNK1A1, SNRPB, TMEM245, POLR2H, NDUFAF4, SEPTIN5, TANGO2, CRYZ, PSIP1, HOOK3, PLCG2, DHX16, ZYX, DPY19L1, NUDT3, PSMB9, SKIC8, HDGFL2, TLR2, PDPR, RPL28, TRIP12, RPLP1, RAB21, CCDC47, GCLM, PMM2, S100A4, CUTC, PAFAH1B2, DOK3, LSM8, GLS, TECPR1, SPECC1, PLAA, MNDA, BORCS6
Column: 41598_2023_49402_MOESM1_ESM.xlsx-Supp_Table_S1-Unnamed_2
Caption: of all the proteins that were significantly differentially regulated is found in Supplementary Table **S1**  Supplementary Information

Genes (130): CSNK1A1, BCL2, CD300LF, CHMP2A, TANGO2, PRKCA, DHX16, BAG5, PTGES3, SARS2, SPECC1, PRPF31, UBA3, GLS, HOOK3, RPL10, CD84, RPL28, CD5, HNRNPM, POLR2H, RAB6A, AAK1, METAP2, SEPTIN5, PLCG2, LDHA, DLAT, STAM2, TAF15, A2M, XAB2, CEBPA, LCK, GMFG, ARF3, PELP1, NDUFAF4, NUDT3, PSIP1, ISYNA1, CCDC47, IARS2, NRAS, SEMA4D, RAB21, ZYX, PTGES2, PLXNB2, CRYZ, PRSS1, DYNC1I2, NSL1, EDF1, LSM8, PDLIM5, RAF1, NUDT5, FIS1, TPM1, MNDA, GFM1, GCLM, WDR36, ATP6V1G1, RASSF5, PDPR, SEPHS1, HLA-DRB1, TRIP12, MAN2A1, NCBP3, CSTF1, BMS1, RPRD1B, RIPK1, RAB3GAP2, IRF5, TXNL1, NDUFC2, UBQLN2, INTS1, HLA-B, FGR, DNAJB11, AP2S1, PRDX2, TLR2, PSMF1, SYK, SNRPD1, NPM1, PSMB9, FAM107B, TRIM22, MAPRE2, NRF1, B2M, RPLP1, ARHGDIB, DOK3, PMM2, H2AZ1, PTCD3, CD4, SERPINC1, ERCC5, RPS6KA4, S100A4, RBBP7, HSD17B8, FYTTD1, HLA-E, TIMP1, GTF2I, VPS53, SNRPB, MAPK9, SKIC8, TST, RALY, CHD2, KPNA3, MECP2, PTRH2, HRG, DSTN, NUP93, PLAA, SAMD9
Column: 41598_2023_49402_MOESM1_ESM.xlsx-Supp_Table_S3-Unnamed_5
Caption: of all the proteins that were significantly differentially regulated is found in Supplementary Table **S1**  Supplementary Information

Genes (481): ALOX5, ADPRH, HNRNPA1, NAMPT, H1-1, RBM27, CFL1, FNBP1, UBE2N, S100A6, GLIPR2, GANAB, CDC42, ASRGL1, ERLIN2, MEFV, DTD1, STRAP, ATP5PB, PCBP1, MAPK3, RPL37A, CLCC1, CPPED1, PIN4, PAFAH1B2, EIF3I, TRNT1, SARNP, S100A4, GP1BB, WBP11, AKR1C1, GAPDHS, CA1, M6PR, IFITM2, PRDX1, G3BP1, EEF1B2, GATD1, PSMB9, ASH2L, PMVK, PRDX2, FGD3, ITGA2B, ANKFY1, TUBB1, CPVL, CD247, MAX, FABP5, PSMD7, TPM1, CMIP, NEK1, PDLIM7, LST1, PARVG, NASP, CDKN2D, H2AC21, VPS4B, TBC1D13, HPSE, PPCS, COPB2, MAPK13, PARP4, USP9X, GCA, GORASP2, GNB1, H1-3, SLA2, IBA57, TAOK1, DNAJB11, PPP4C, VAV1, SRSF2, TCERG1, AP2B1, SH3KBP1, HLA-B, XPNPEP1, TPST2, HSP90AA1, CDIPT, PSMB2, CBFB, PSMG1, CDA, PTPRA, MTMR3, NUDT16L1, CYCS, CHD4, C16orf54, SIRT2, DDHD2, TUBA1B, WDR37, TARDBP, ADRM1, ITGB1, MOB2, EDC4, RPL14, SORT1, CA13, NPM1, NADSYN1, DPP4, WDR77, EMG1, ATPAF1, EHD4, NAP1L1, BLOC1S1, RPS25, ATP5F1D, DMAP1, NME1-NME2, EIF2S2, TXNDC17, CR1, NCKAP1, RAB4A, CD2BP2, ABCB7, SEC24C, RAB6B, PRPF19, FCGR3A, BAG6, RPL22, TRAF1, STING1, CPNE3, CDC42BPB, ARHGAP1, VWF, HDDC2, PDHB, LAMTOR5, GPD2, GP9, SELENOH, VPS51, PARP14, SUGT1, SH3GLB1, CAB39, PHKB, NDUFA12, NARS1, HLA-DQB1, LGMN, LMNB1, AHNAK, ATP5MK, ACO2, SLC25A11, WBP2, ENDOD1, GGA3, LNPK, CAPRIN1, DPM1, ERH, GUCY1A1, ARL3, TUBA8, SUMO2, ARSA, CROCC, NUMA1, C2CD5, HCFC1, SUPT16H, HLA-E, PAICS, ICAM2, TEX264, OXR1, GATD3, PSMD3, LYPLA1, HPCAL1, THBS1, AIDA, AKR1B1, EPPK1, DDRGK1, GMFG, MRPL23, STIM1, FKBP5, GMPS, PPP2R5D, ARHGAP6, HLA-A, APMAP, SPARC, ANK1, PGM2, GP6, STUB1, EHBP1L1, GARS1, LRRC32, COMMD10, DNAJC9, SPN, EIF1AX, MRPL12, PPP1R12A, CCNY, HBG2, TST, SIPA1, CUL3, CAPZA1, DNAJA2, CLIP2, ECE1, MPIG6B, TUBA1C, PPP3CC, RBM8A, TBC1D10B, H1-2, TPP2, MAP1A, ACYP2, COPS3, RPL5, EIF4A3, HS1BP3, UBE2L3, PSMA6, RANBP3, NXF1, RPL23, USP8, SLC44A1, SNX12, PLP2, ANKRD44, LMAN1, GNG2, SARS1, PCYOX1, CYTH2, BRI3BP, IK, SAR1A, TRIP10, HBD, OCIAD1, RTRAF, ATP5F1E, PLA2G4A, S100A9, NAGLU, EIF2S1, DCAF7, FERMT3, SLFN5, GNPDA1, CSTF2, CD48, WAS, USP7, MAPKAPK3, TUBB2A, PF4, COQ9, PDLIM1, H1-5, ZNF326, NDUFA5, HADHB, RPS5, MTHFR, BDH1, BZW2, TPM2, BCLAF1, SDCBP, CANX, DNM1L, RCSD1, SEC16A, MYH7B, GK, ARPC1A, BTN3A3, VPS11, TXNRD2, SNX3, WDR82, SF3A1, GNG5, GSDMD, NDUFB3, CYTH1, PPIA, ZCCHC8, EEF1E1, ARPC3, C1orf174, EIF2B2, PA2G4, HMGN4, IDH2, TMPO, SH2D1A, GTPBP1, RBBP5, MYLK, SNRPE, PHB1, TUBA4A, ACAT2, BROX, TIA1, RPL17-C18orf32, TUBB2B, SAR1B, TALDO1, SAFB2, RANGAP1, RAB5C, CSTA, ACADS, FGG, ARHGAP27, PLXNA4, CBX3, VAMP3, RPIA, MRPL43, FUNDC2, MGST2, GRAP2, EFTUD2, TM9SF2, SSBP1, PPP1R7, CNOT1, TIMM8A, DPP7, TSLIG3C, SEC61B, BCAP31, ARL6IP4, INTS13, CAPN1, LY6G6F, EHD3, SAE1, RASA1, NDUFA3, WNK1, NUCB2, VAPA, RPS19, PTER, H1-4, RPS7, IDH3B, LPP, PPP1R8, PFDN4, H2BC26, UBE2I, RAB34, IRF9, ARF4, BLMH, MVP, SEC23A, ACAP2, GMFB, MFSD1, RAB30, COPG2, GSK3A, POLR2A, TRAPPC4, PRDX6, UGP2, OSBPL11, OGDH, RAD23A, RPL28, PCBP2, MAPK14, GET3, CPNE2, RPRD2, OTULIN, HLA-DPB1, RALY, HEXA, CMPK1, CZIB, PPIL1, EEF1D, CLN6, S100A8, SCPEP1, COMMD5, GTF2B, ZNRF2, COA6, PPP1R18, SMARCA5, SLC2A3, GLB1, VPS4A, POLR2C, ISYNA1, FUBP1, RPL11, ZFR, PSMB10, SRPRA, GNB2, PSMD14, ETF1, TMED9, NME1, GFPT1, EEF1A2, FIS1, LMNA, LDLRAP1, ERLIN1, NUP50, GNL2, NCOR1, ALYREF, ILK, ARHGDIB, GSPT1, GP5, TOLLIP, PSMB4, CD226, RPP25, CDKN2AIP, SLC25A3, AZU1, PWP2, UBLCP1, AP1G2, SGPL1, HDHD2, DNAJC8, UBE2G1, ALOX5AP, UBC, TMA7, NDUFB11, VTI1B, SIN3A, PLD4, MESD, CCDC22, ADD1, PDIA6, PPP6C, PPIF, PRPSAP2, ERAP2, MYH10, GZMA
Column: 41598_2023_49402_MOESM1_ESM.xlsx-Supp_Table_S5-Unnamed_5
Caption: of all the proteins that were significantly differentially regulated is found in Supplementary Table **S1**  Supplementary Information

Paper: PMC10716514
